Source: Rummagene, which extracts columns of genes from supplementary tables. Genes are given as human symbols even where the study used another organism, and not in the table's order.

Genes (45): ATG16L1, ATG7, AXL, B4GALT3, BMI1, CCND1, CIZ1, E2F2, EZH2, FOXC1, HK2, HMGA2, HNRNPA1, IGF2BP2, JAG1, KLF12, KLF5, KLF8, KLF9, KMT2C, LASP1, LDHA, LGR5, LIMK1, LIPG, MDM2, MMP16, MMP9, MSI2, MYB, NLRP3, NMT1, NRAS, PAX6, RAB1A, RBM3, ROCK1, RXRA, SALL4, SOX2, SP1, UPF1, VAPB, VEGFA, ZEB1
Column: 12967_2024_Article_5246.nxml-Table_1-References

Paper: PMC11177382
